Gene lists read by software from the paper's tables and supplementary files (Rummagene). Names were converted to human gene symbols, whatever the organism studied; row order is not kept.

Genes (21): GJE1, GJA8, GJB3, GJA4, GJB7, GJA9, GJB5, GJC2, GJD3, GJC1, GJC3, GJA1, GJB2, GJB1, GJD4, GJD2, GJA10, GJA5, GJA3, GJB4, GJB6
Column: 12964_2022_Article_1009.nxml--Gene
Caption: To date, 2**1**  Coding genes and tissue distribution of connexins (Cxs)GJA1GJA3GJA4GJA5GJA8GJA9GJA10GJB1GJB2GJB3GJB4GJB5GJB6GJB7GJC1GJC2GJC3GJD2GJD3GJD4GJE1

Paper: PMC9837928
